Paper: PMC7352325
Gene lists read by software from the paper's tables and supplementary files (Rummagene). Names were converted to human gene symbols, whatever the organism studied; row order is not kept.

Column: cancers-12-01555.nxml--Gene_Name
Caption: 35 proteins exclusively present and statistically significant in RBT (Table 1) or RBVS-derived exosomes (**Table 2**)  Name, cellular location and function of proteins exclusively present in RBVS derived exosomesOGNLRP1COMPITGB3HERC4SVIPPXDNKAL1TGFBIBLVRBCTDP1MASP1EMILIN1ENO3EXT2PCOLCEAPOBCREBBPAKR1C3;AKR1C2;AKR1C1;AKR1C4PTK2OLFML3C1QTNF3-AMACR; C1QTNF3CEP112ZBTB14PRSS23MGPZMYM1ACAD11TCHPPOLE3
Genes (91): CAMSAP1, TPPP3, GLRX, QSER1, CACNA2D2, ATAD5, TGFBR1, PPIF, CCNB1, WDR36, PEA15, TJP3, NDUFB10, PIP4P1, OS9, LONP1, NUSAP1, WIPF2, MYDGF, TTC9C, LPGAT1, P4HTM, CUX1, EIF1, PTRHD1, DNAJC5, POLD3, PDCD4, ITSN1, TSPAN14, DCK, MPDZ, WDR11, UNC13B, MTMR2, ARPC2, PIN4, NEFL, MED4, CAMK2B, CCDC85C, DAG1, ADD3, SHTN1, FAM241B, PPP2R1B, ATP6V1C1, ATP2B2, SLC25A13, UBXN7, CNOT9, PAK1, SDHB, FAM120A, CLDND1, IKBIP, NDUFS6, NDUFS4, DCC, SIN3B, SYNGR1, NUP50, LMAN2, ATP2B3, ABI2, CYRIB, UNC119, DLG5, CISD2, HAUS3, UBXN4, AK2, VDAC3, SLC1A3, ERCC3, DUS3L, ATP8A1, TRMT6, MPP1, CKB, DPF3, SNAP25, SLC27A4, NCAN, KDM1B, ARPP19, TRIM2, INTS1, SEC61B, CTSV, TNR
